Paper: PMC4931327 (part 1 of 2)
Source: Rummagene, which extracts columns of genes from supplementary tables. Genes are given as human symbols even where the study used another organism, and not in the table's order.

Column: ncomms11988-s6.xlsx-Annotated_Path12_method1ordered-Unnamed_2
Caption: Supplementary Data 5Supplementary Data 5 include genes that were either differentially expressed along the muscle differentiating path or the non-muscle differentiating path. Clustering of these genes identified 7 distinct clusters as shown in Figure 7a. The cluster column indicates which clusters individual genes belong to
Genes (2487): AAAS, AARS1, ABCA1, ABCA6, ABCC10, ABHD4, ABLIM1, ACAN, ACBD3, ACER3, ACIN1, ACKR1, ACOT2, ACOT7, ACOX1, ACRV1, ACTA1, ACTA2, ACTL6A, ACTN1, ACTN2, ACTR10, ACVR2A, ACY1, ACYP1, ADA, ADAM17, ADAM19, ADAMTS12, ADAMTS2, ADAMTS5, ADAMTSL1, ADAMTSL3, ADARB1, ADCY3, ADGRL4, ADI1, ADIRF, ADPRM, ADRM1, AEBP1, AFAP1, AFAP1L1, AFG2A, AFG3L2, AFP, AGAP1, AGAP3, AGO4, AHR, AHRR, AIF1L, AJUBA, AK1, AK2, AK3, AK4, AK9, AKAP12, AKAP6, AKIRIN2, AKR1B10, AKR1C1, AKR1C2, AKR1C3, AKT2, AKT3, ALCAM, ALDH18A1, ALDH1B1, ALDH1L2, ALPK3, ALPL, ALS2, ALYREF, AMIGO2, AMZ2, ANAPC15, ANGPT1, ANK2, ANKDD1A, ANKMY2, ANKRD10, ANKRD11, ANKRD18B, ANKRD28, ANKRD40, ANKRD44, ANKRD52, ANKS1A, ANLN, ANP32B, ANP32E, ANPEP, ANTKMT, ANTXR2, AP1G1, AP1M1, AP2A1, AP2B1, AP3B1, APEX2, APLP2, APOBEC3B, APOBEC3C, APOC1, APOE, APOL1, APOL2, APOO, APOOL, APP, AQP1, ARF4, ARF6, ARGLU1, ARHGAP1, ARHGAP11A, ARHGAP18, ARHGAP21, ARHGAP22, ARHGAP26, ARHGAP5, ARHGDIA, ARHGDIB, ARHGEF2, ARHGEF28, ARHGEF6, ARID4B, ARID5B, ARL10, ARL4A, ARL4C, ARL4D, ARL6IP1, ARL6IP5, ARLN, ARMCX3, ARNT, ARPC1A, ARPC5L, ARPP19, ARPP21, ARRDC4, ARSB, ASAH1, ASF1A, ASF1B, ASNS, ASPM, ATAD2, ATAD5, ATF4, ATF5, ATG101, ATG3, ATIC, ATOH8, ATOSA, ATOSB, ATP1A2, ATP1B3, ATP2A2, ATP2B1, ATP2C1, ATP5F1E, ATP6V1G1, ATP8B2, ATP9A, ATP9B, ATPSCKMT, ATRNL1, ATRX, ATXN1, ATXN2L, ATXN3, AUNIP, AURKA, AURKB, AZIN1, AZIN2, B3GALT2, B3GNT5, B4GALT1, B4GAT1, BACC1, BACH1, BANP, BARD1, BAX, BAZ2B, BBS7, BCAR3, BCAS1, BCAT1, BCL10, BCL2L11, BCL7B, BDP1, BET1L, BEX4, BGN, BHLHE40, BIRC2, BIRC5, BLM, BLOC1S6, BMP1, BMPER, BNC2, BNIP3, BOD1, BOD1L1, BOLA1, BOLA3, BORCS7, BPI, BPNT2, BRCA1, BRCA2, BRCC3, BRD1, BRD3, BRD4, BRI3, BRIP1, BRIX1, BRMS1, BRWD1, BTBD3, BTG1, BTG2, BTG3, BTN2A1, BUB1, BUB1B, BUB3, BUD31, C11orf24, C11orf68, C12orf43, C12orf75, C12orf76, C14orf132, C17orf58, C18orf32, C18orf54, C1R, C1S, C1orf198, C1orf35, C1orf56, C2CD3, C2orf68, C4orf46, C5orf24, C5orf34, C6orf120, CA12, CAAP1, CACNA1S, CACNB1, CACUL1, CADM3, CALCOCO1, CALD1, CALM3, CAMK2D, CAMK2N1, CAMTA1, CAMTA2, CAP1, CAPG, CAPN7, CARHSP1, CARMIL1, CARS1, CARS2, CASP3, CASQ2, CAV3, CAVIN1, CAVIN3, CAVIN4, CBFB, CBS, CBX6, CCBE1, CCDC102B, CCDC112, CCDC124, CCDC138, CCDC142, CCDC144A, CCDC146, CCDC15, CCDC150, CCDC167, CCDC186, CCDC28B, CCDC3, CCDC34, CCDC57, CCDC73, CCDC80, CCDC86, CCDC91, CCDC9B, CCN2, CCN5, CCNA2, CCNB1, CCNB2, CCND2, CCND3, CCNE2, CCNF, CCNI, CCNL2, CCNY, CCNYL1, CCPG1, CD276, CD44, CD55, CD59, CD68, CD82, CD9, CDC20, CDC23, CDC25C, CDC42EP1, CDC42EP2, CDC45, CDC6, CDC7, CDCA2, CDCA3, CDCA5, CDCA7, CDCA8, CDH11, CDH2, CDH4, CDH8, CDHR4, CDK1, CDK18, CDK2, CDK2AP1, CDK5RAP2, CDKL1, CDKN1A, CDKN1C, CDKN2B, CDKN2D, CDKN3, CEBPG, CEMIP, CENPE, CENPF, CENPH, CENPI, CENPK, CENPL, CENPM, CENPN, CENPO, CENPQ, CENPS, CENPU, CENPW, CENPX, CEP128, CEP15, CEP152, CEP170, CEP290, CEP41, CEP55, CEP78, CEP97, CERCAM, CERKL, CFAP20, CFAP298, CFAP97, CFHR1, CFL2, CHAC1, CHAC2, CHAF1A, CHAF1B, CHAMP1, CHCHD1, CHCHD7, CHD1, CHD1L, CHD3, CHEK1, CHIC2, CHMP4A, CHN1, CHP1, CHPF, CHTF18, CIAO2A, CIB1, CIMIP2A, CIP2A, CIRBP, CKAP2L, CKAP4, CKB, CKLF, CKM, CKS1B, CKS2, CLCC1, CLCN3, CLCN5, CLDN12, CLEC2D, CLIC1, CLIC3, CLIC4, CLINT1, CLIP1, CLIP3, CLIP4, CLN3, CLSPN, CLSTN2, CLTB, CLU, CMBL, CMC1, CMC2, CMKLR1, CMSS1, CNDP2, CNIH4, CNN2, CNN3, CNP, CNPY2, CNPY3, CNR1, CNST, COG1, COG5, COG7, COL11A1, COL12A1, COL14A1, COL15A1, COL16A1, COL1A1, COL1A2, COL3A1, COL4A1, COL4A5, COL5A1, COL5A2, COL6A1, COL6A2, COL6A3, COMMD2, COMMD4, COMMD8, COPA, COPB2, COPS8, COPZ1, COQ2, COQ3, COTL1, COX17, COX6A2, COX6C, COX7A1, CPED1, CPLANE1, CPPED1, CPQ, CPSF6, CPT1C, CPZ, CREB3L1, CREB5, CRELD1, CRIM1, CRIP1, CRISPLD2, CSDE1, CSE1L, CSRP1, CSTA, CSTF2, CTBP1, CTDSPL, CTDSPL2, CTNNA1, CTNND1, CTSV, CUEDC1, CUX1, CXCL12, CXCL5, CXXC5, CYB5R3, CYBRD1, CYC1, CYCS, CYP1B1, CYP27C1, CYP3A5, CYP51A1, CYRIA, CYRIB, CYSLTR1, CYSTM1, CYTH3, DAAM1, DAB2, DAD1, DAG1, DALRD3, DAPK1, DARS2, DAXX, DBF4, DBNDD2, DCAF16, DCAF8, DCBLD2, DCK, DCLK1, DCTN3, DCTN6, DCTPP1, DCUN1D1, DCUN1D2, DDAH2, DDB2, DDI2, DDIAS, DDIT3, DDIT4, DDR1, DDR2, DDT, DDX17, DDX21, DDX39A, DDX47, DDX54, DENND2B, DENND5A, DENR, DEPDC1, DEPDC1B, DERA, DERL3, DEXI, DHCR7, DHFR, DHRS3, DHRS9, DIAPH1, DIAPH3, DIMT1, DIP2C, DKK1, DKK3, DLAT, DLGAP5, DLX3, DMAC1, DMD, DNA2, DNAAF4, DNAJB11, DNAJB6, DNAJC10, DNAJC17, DNAJC9, DNALI1, DNMBP, DNMT1, DOCK11, DPCD, DPP4, DPYSL2, DROSHA, DSEL, DSN1, DSP, DST, DSTN, DTD1, DTL, DTNA, DTX4, DTYMK, DUOX1, DUSP1, DUSP10, DUSP23, DUSP5, DUT, DYNC1LI2, DYNLT2B, DYNLT3, DYSF, E2F2, E2F3, E2F7, EBP, EBPL, ECH1, ECHDC2, ECM2, ECT2, EDEM3, EDNRA, EED, EEF1AKMT2, EEF1D, EEF2, EEF2K, EEIG1, EFCAB11, EFEMP1, EFEMP2, EFHD1, EGLN3, EGR1, EGR2, EHD1, EHD2, EIF1AX, EIF2AK2, EIF2B2, EIF2S2, EIF3F, EIF3L, EIF4A2, EIF4EBP1, EIF4EBP2, EIF4G3, EIF4H, EIF5A, ELAC2, ELAVL1, ELMOD1, ELN, ELOVL6, ELP5, ELP6, EMC7, EMC9, EMG1, EMP1, EMP2, ENO3, ENOSF1, ENPP1, EPAS1, EPHB6, EPS15, EPS8L1, ERBB3, ERCC6, ERG28, ERLEC1, ERLIN1, ERO1A, ERP29, ERRFI1, ESCO2, ESM1, ESYT1, ETFDH, ETNK1, ETV3, ETV4, ETV5, EVI5, EXO1, EXOC4, EXOC6, EXOSC2, EXOSC3, EXOSC8, EXOSC9, EYA4, EZR, F13A1, FABP3, FABP5, FADS1, FAIM, FAM111B, FAM114A1, FAM168B, FAM180A, FAM204A, FAM20B, FAM20C, FAM219B, FAM228B, FAM24B, FAM53C, FANCA, FANCB, FANCD2, FANCG, FANCI, FAP, FARSA, FARSB, FAT1, FBLIM1, FBN1, FBXO11, FBXO25, FBXO32, FBXO44, FBXO5, FBXO8, FCGRT, FDFT1, FDPS, FEM1B, FEN1, FERMT2, FERMT3, FERRY3, FEZ2, FGF2, FGF5, FHL1, FHL3, FHOD3, FIBIN, FIGNL1, FILIP1L, FIRRM, FITM1, FKBP10, FKBP11, FKBP14, FKBP1C, FKBP5, FKBP9, FLAD1, FLNA, FLYWCH1, FMN2, FNBP4, FNDC1, FNDC3B, FNDC5, FNTA, FOLR1, FOS, FOSB, FOSL1, FOXK1, FOXM1, FOXO3, FRAS1, FRMD5, FRY, FSIP2, FSTL1, FSTL3, FTL, FUOM, FXR1, FXR2, FXYD5, G6PC3, G6PD, GABARAP, GABARAPL1, GABARAPL2, GABBR2, GABRE, GADD45A, GALM, GALNT2, GAMT, GARRE1, GARS1, GAS7, GASK1B, GBP2, GCC2, GCLM, GCNT1, GDF15, GDF6, GDPD5, GEMIN2, GEMIN6, GFM1, GFPT1, GGCT, GGH, GGT5, GIGYF1, GINS1, GINS2, GINS3, GINS4, GIPC2, GLI3, GLIPR1, GLMN, GLOD4, GLRX, GLS, GLYR1, GMFB, GMNN, GNAI2, GNAI3, GNAQ, GNAS, GNAZ, GNB2, GNB4, GNPDA1, GNPDA2, GNPNAT1, GOLGA2, GOLGA3, GOLGA4, GOLGA7, GOLGA8B, GOLGB1, GOLIM4, GOLM1, GOLM2, GON7, GOT1, GPAA1, GPAT4, GPATCH2, GPBP1, GPC1, GPC6, GPD2, GPHRA, GPN3, GPNMB, GPX1, GPX4, GPX8, GRB2, GRINA, GRIPAP1, GRPEL1, GSE1, GSG1, GSN, GSPT1, GSTM3, GSTO1, GTF2B, GTF2IRD2B, GTF3A, GTF3C6, GTSE1, GUK1, GXYLT2, H1-1, H1-3, H1-5, H2AC6, H2AZ1, H2BC13, H2BC21, H4C3, HACD2, HACD3, HAGH, HAS2, HAT1, HAUS1, HAUS2, HAUS3, HAUS4, HAUS6, HAUS8, HAX1, HCFC2, HDAC2, HDAC7, HDAC9, HDDC2, HEATR5A, HEG1, HELLS, HERC2, HERPUD1, HES1, HES2, HES6, HEXB, HEXIM1, HGF, HHAT, HHIP, HIF1A, HIGD2A, HINT3, HIPK1, HIPK3, HIRIP3, HJURP, HLA-A, HLA-B, HLA-C, HM13, HMBS, HMCES, HMG20B, HMGA1, HMGA2, HMGB2, HMGB3, HMGCS1, HMGXB3, HMMR, HNMT, HNRNPA1L3, HNRNPAB, HNRNPF, HNRNPH3, HNRNPUL2, HOMER1, HOOK2, HOOK3, HOPX, HOXA3, HPF1, HPRT1, HRAS, HRC, HRK, HS6ST1, HS6ST2, HSD17B6, HSP90B1, HSPA13, HSPB2, HSPB3, HSPBP1, HSPD1, HSPE1, HSPG2, HSPH1, HUWE1, HYPK, IARS1, IARS2, IBTK, ICMT, ID1, ID2, ID3, IDI1, IER3, IER3IP1, IFI27L1, IFI6, IFITM1, IFITM2, IFITM3, IFNAR1, IFRD1, IFRD2, IFT20, IFT25, IFT27, IGDCC4, IGF2, IGF2R, IGFBP3, IGFBP5, IGFBP7, IHO1, IKBIP, IKZF2, IKZF4, IL1R1, IL1RAP, IL32, IL6, ILF3, IMMP1L, IMP4, IMPA1, INAVA, INHBA, INPP4B, INPP5K, INSC, INSR, IPO5, IPO7, IPPK, IQCK, IQGAP3, IRF2BPL, IRF9, IRGQ, IRS2, ISG20, ITGA1, ITGA10, ITGA11, ITGA2, ITGA4, ITGA5, ITGA6, ITGA7, ITGAV, ITGB1, ITGB1BP1, ITGB3BP, ITGB6, ITGB8, ITM2B, ITM2C, ITPRID2, ITPRIPL2, JAG1, JAK1, JAM2, JAZF1, JDP2, JOSD1, JPH2, JTB, JUN, JUND, KANK2, KANSL2, KANSL3, KARS1, KAZN, KCNE4, KCNJ15, KCNJ2, KCNK2, KCNMA1, KCTD15, KCTD9, KDELR2, KDELR3, KDM1A, KDM2A, KDM5B, KDM7A, KHDC4, KIAA1328, KIAA1549, KIAA1755, KIDINS220, KIF11, KIF14, KIF15, KIF18A, KIF18B, KIF1B, KIF1C, KIF20A, KIF20B, KIF22, KIF23, KIF2C, KIF4A, KIF5B, KIFC1, KIRREL1, KLC1, KLC4, KLF3, KLF6, KLF7, KLF9, KLHL24, KLHL28, KLHL29, KLHL30, KLHL31, KLHL41, KMT2A, KMT5A, KMT5B, KNL1, KNSTRN, KNTC1, KPNA2, KPNA5, KRABD1, KRT80, KRTCAP2, L3HYPDH, LACTB2, LAMA4, LAMA5, LAMB2, LAMTOR4, LAPTM4A, LAPTM4B, LARP1, LARS1, LBH, LBHD1, LDAF1, LDB3, LDLR, LDLRAD2, LEPR, LEPROT, LETM2, LGALS3, LGALS3BP, LGALS8, LGMN, LGR4, LIF, LIG1, LIMA1, LIMCH1, LIMS1, LIMS2, LITAF, LMAN1, LMBR1, LMBR1L, LMCD1, LMNB1, LMNB2, LMOD3, LONP1, LOX, LOXL1, LOXL2, LOXL3, LPIN1, LPXN, LRIG1, LRMDA, LRP1, LRP10, LRP12, LRR1, LRRC2, LRRC40, LRRC49, LRRC58, LRRC59, LRRC75A, LRRFIP2, LSM2, LSM3, LSM4, LSM5, LSM6, LTBP2, LTBP4, LTBR, LUC7L3, LUM, LURAP1L, LUZP1, LYAR, LYPLA1, LYRM7, LYSMD1, LYST, LZIC, MAB21L3, MACF1, MACIR, MACO1, MAD2L1, MAD2L2, MAGED1, MAGOH, MAGOHB, MAMDC2, MANF, MAP1A, MAP1B, MAP1LC3C, MAP3K11, MAP3K12, MAP3K7, MAP3K7CL, MAP4, MAP4K5, MAPK3, MAPKAPK3, MARS1, MASTL, MAT2A, MAU2, MBD2, MBOAT1, MCM10, MCM2, MCM3, MCM4, MCM5, MCM6, MCM8, MCMBP, MCTP1, MCTS1, MDC1, MDK, MDM4, MEA1, MECP2, MED13L, MEDAG, MEGF10, MEGF9, MELK, METTL13, METTL21A, METTL26, METTL3, METTL5, METTL8, MEX3D, MFAP2, MFAP4, MFAP5, MFF, MGME1, MGP, MICAL1, MICOS10, MICOS13, MID1, MIDN, MIEF2, MIER2, MIF, MIF4GD, MIMS2, MIOS, MIS18A, MIS18BP1, MIX23, MKI67, MKRN1, MLF2, MLLT11, MMD, MME, MMP11, MMP2, MMS22L, MN1, MND1, MNS1, MORF4L2, MORN4, MPDU1, MPHOSPH8, MPP4, MPST, MPZL1, MRAS, MRC2, MRE11, MRFAP1L1, MRM3, MRNIP, MRPL13, MRPL17, MRPL20, MRPL24, MRPL37, MRPL42, MRPL52, MRPL58, MRPS15, MRPS18C, MRPS22, MRPS23, MRPS25, MRPS28, MRTO4, MSANTD2, MSC, MSH2, MSH5, MSH6, MSL3, MSMO1, MSRB3, MSTN, MT1A, MT1E, MT1F, MT1G, MT1M, MT1X, MT2A, MTFP1, MTFR2, MTHFD1, MTHFD2, MTHFR, MTURN, MVP, MYADM, MYBL2, MYCBP, MYEOV, MYF5, MYF6, MYH1, MYH2, MYH3, MYH7, MYH8, MYH9, MYL1, MYL11, MYL4, MYL6B, MYL9, MYLK, MYMK, MYMX, MYO18B, MYO5B, MYOF, MYOG, MYOM3, MYOZ2, MYPN, MZT1, MZT2A, MZT2B, N4BP2L2, NAA38, NAALADL2, NALCN, NAMPT, NARS1, NASP, NAV1, NAXE, NBAS, NBPF1, NCAM1, NCAPD2, NCAPG, NCAPG2, NCAPH, NCEH1, NCLN, NCOA3, NCOA7, NCOR2, NDC1, NDC80, NDFIP2, NDRG1, NDUFA12, NDUFA3, NDUFA6, NDUFA7, NDUFA9, NDUFAF1, NDUFAF2, NDUFAF4, NDUFB3, NDUFS6, NEB, NECAB1, NEDD4, NEDD4L, NEGR1, NEK2, NEK7, NELFE, NEO1, NET1, NETO2, NFAT5, NFATC4, NFE2L1, NFE2L2, NFIA, NFKBIA, NGDN, NGF, NGFR, NHP2, NHSL1, NIBAN2, NID2, NIF3L1, NIFK, NISCH, NKAIN4, NME1, NME2, NMI, NMNAT1, NNMT, NOG, NOL10, NOMO1, NOP53, NOTCH3, NOX4, NPC2, NPEPPS, NPIPA1, NPIPA7, NPIPB4, NPIPB5, NPM3, NPNT, NPR3, NPRL3, NPTN, NPTX2, NR1D2, NR1I3, NR2F1, NR2F2, NR4A2, NREP, NRM, NT5C2, NT5DC2, NT5DC3, NT5E, NTAQ1, NTM, NTMT1, NTN4, NTPCR, NUAK1, NUCB2, NUCKS1, NUDC, NUDT1, NUDT15, NUDT21, NUDT22, NUF2, NUP107, NUP133, NUP205, NUP35, NUP37, NUP43, NUP50, NUP54, NUP85, NUP88, NUP93, NUP98, NUPR1, NUS1, NUSAP1, OBSCN, ODC1, ODF2, OGA, OGT, OIP5, OLFML2A, OLFML2B, OLFML3, OPHN1, OPTN, ORC1, ORC5, ORC6, ORMDL1, ORMDL2, OSBP2, OSBPL10, OSBPL2, OSER1, OSTF1, OXNAD1, OXSR1, P3H4, P4HB, PA2G4, PABIR3, PACS2, PAICS, PALLD, PAN3, PANK2, PAPOLA, PAPPA2, PARD3B, PARP14, PARP2, PARP9, PARPBP, PARVA, PASK, PAWR, PBK, PBX1, PBX3, PBXIP1, PCDH18, PCDH9, PCDHGC3, PCK2, PCLAF, PCMT1, PCMTD1, PCNA, PCSK7, PDCD4, PDE1C, PDE4A, PDE4DIP, PDE6D, PDGFRA, PDGFRB, PDGFRL, PDIA4, PDIA5, PDIA6, PDLIM5, PDLIM7, PDPN, PDXK, PDXP, PDZD8, PEA15, PEAK1, PEG10, PET100, PEX16, PF4, PFAS, PFDN2, PFDN4, PFKP, PGAM1, PGD, PGK1, PGLS, PGM2, PGRMC1, PGRMC2, PHACTR2, PHACTR4, PHC2, PHF19, PHGDH, PHLDB1, PHLDB2, PHYH, PHYKPL, PIDD1, PIGK, PIK3C2A, PIMREG, PIN1, PINX1, PIR, PITHD1, PITPNA, PJA2, PKD1, PKD2, PKIG, PKMYT1, PKNOX1, PKNOX2, PLA2R1, PLAAT4, PLAC9, PLAGL1, PLAUR, PLCB1, PLCD1, PLCE1, PLD1, PLEKHA1, PLEKHA4, PLGRKT, PLIN2, PLK1, PLK2, PLK4, PLOD1, PLOD3, PLP2, PLPP1, PLSCR4, PLTP, PLXDC2, PLXNA2, PM20D2, PMM1, PMP22, PNISR, PNP, POC1A, POLD3, POLE, POLE2, POLE3, POLR1E, POLR1G, POLR2D, POLR2L, POLR3G, POLR3K, POMGNT1, POP4, POP7, POU5F1, PPA2, PPARA, PPAT, PPBP, PPCDC, PPFIA4, PPFIBP2, PPIC, PPIH, PPIL3, PPL, PPP1R12B, PPP1R15B, PPP2CB, PPP2R5A, PPP3CA, PPP4C, PPP4R2, PPP5C, PPT1, PRC1, PRDM1, PRDX4, PRDX5, PRICKLE1, PRICKLE2, PRICKLE3, PRIM1, PRIM2, PRKAB2, PRKAG3, PRKCSH, PRMT3, PRMT5, PRNP, PRPF39, PRPF8, PRPS2, PRR11, PRR5, PRR5L, PSAP, PSAT1, PSMC3, PSMC3IP, PSMC6, PSMD10, PSMD14, PSMD2, PSMD8, PSMD9, PSME1, PSME2, PSME4, PSMG1, PSPH, PTCD1, PTDSS1, PTEN, PTGDS, PTGER2, PTGFR, PTMS, PTPN1, PTPN11, PTPN13, PTPN22, PTPRG, PTPRK, PTPRS, PTTG1, PTX3, PUDP, PUF60, PUS7L, PXDN, PXMP4, PYCR1, PYCR2, QKI, QTGAL, R3HDM2, RAB11FIP2, RAB11FIP5, RAB13, RAB22A, RAB33B, RAB3B, RAB5B, RAB6A, RABGAP1, RABGEF1, RAC1, RACGAP1, RAD23B, RAD51, RAD51AP1, RAD51B, RAD51C, RAD54B, RAD54L, RAI14, RAI2, RALGAPB, RANBP1, RANGAP1, RAP1A, RAP2B, RAPGEF1, RAPH1, RARRES1, RARRES2, RASGRP3, RASSF1, RASSF2, RASSF3, RASSF4, RB1, RBBP7, RBBP8, RBFOX1, RBFOX2, RBL1, RBM10, RBM18, RBM20, RBM24, RBM39, RBM4B, RBM6, RBMS3, RBMX, RBMX2, RBPMS, RC3H2, RCAN1, RCC2, RCN1, RDH10, RDX, RECQL, RECQL4, REEP1, REEP3, REEP4, REEP5, RER1, RERE, RERG, REV3L, RFC2, RFC3, RFC4, RFC5, RFTN2, RFWD3, RFX2, RGL1, RGMB, RGS17, RGS20, RGSL1, RHNO1, RHOBTB3, RHOF, RICTOR, RIN2, RING1, RINL, RIOK3, RIPOR2, RLIG1, RLIM, RNASE4, RNASEH2A, RNASEH2B, RNASEK, RNF11, RNF144B, RNF20, RNF212, RNF216, RNF217, RNF41, RNMT, RNPC3, ROBO3, RPA1, RPA2, RPA3, RPAIN, RPAP3, RPF2, RPGR, RPGRIP1L, RPL22L1, RPL26L1, RPL39L, RPN1, RPN2, RPP40, RPS19BP1, RPSA, RRM1, RRM2, RRP36, RRP9, RSRP1, RTN2, RTN4IP1, RUNX1T1, RUVBL1, RUVBL2, RWDD1, RWDD4, RYR1, S100A13, S100A2, S100A4, S1PR1, S1PR3, SAAL1, SACK1D, SAFB2, SAMD4B, SAMD9L, SAMM50, SARS1, SASH1, SBDS, SBF2, SC5D, SCAF11, SCAMP1, SCAMP3, SCARA3, SCD, SCG2, SCNN1A, SCO1, SCYL2, SDC1, SDC2, SEC11C, SEC14L2, SEC23A, SEC24D, SEC31A, SEC63, SECISBP2L, SELENOK, SELENOM, SEMA3C, SEMA6A, SEMA6B, SENP3, SENP6, SEPHS1, SEPTIN11, SEPTIN2, SERBP1, SERINC1, SERINC2, SERINC3, SERPINE1, SERPINE2, SERPINF1, SERPINH1, SERTAD4, SESN3, SETD7, SF3A1, SF3A3, SF3B1, SFI1, SFR1, SFRP4, SFT2D1, SFXN3, SFXN5, SGCD, SGCG, SGIP1, SGK1, SGO1, SGO2, SH3BGRL, SH3D19, SH3GL1, SH3PXD2A, SHANK2, SHCBP1, SHFL, SHMT2, SHOC2, SIGMAR1, SIM1, SIPA1L2, SIRT2, SIX1, SIX2, SKA1, SKA3, SKIL, SLAIN2, SLBP, SLC12A2, SLC16A4, SLC19A1, SLC1A3, SLC1A5, SLC20A1, SLC20A2, SLC22A5, SLC25A11, SLC25A35, SLC25A37, SLC26A2, SLC29A1, SLC2A4RG, SLC30A5, SLC30A7, SLC35B3, SLC35B4, SLC35D1, SLC35E2B, SLC35F2, SLC35F5, SLC35G2, SLC37A3, SLC37A4, SLC38A1, SLC38A12, SLC38A4, SLC39A7, SLC3A2, SLC40A1, SLC43A3, SLC4A4, SLC4A7, SLC5A3, SLC61A1, SLC6A15, SLC6A6, SLC6A9, SLC7A1, SLC7A11, SLC7A2, SLC7A5, SLC9B2, SLF1, SLF2, SLFN5, SLX9, SMAD2, SMAD3, SMAD9, SMAGP, SMARCA1, SMARCA5, SMC1A, SMC2, SMC4, SMG1, SMG6, SMIM12, SMIM29, SMIM30, SMPX, SMS, SMYD1, SNAI2, SNRNP25, SNRNP27, SNRNP40, SNRPA1, SNRPB, SNRPD1, SNRPE, SNRPG, SNTB1, SNTB2, SNX18, SNX27, SNX8, SNX9, SOCS4, SORBS2, SORT1, SOS1, SP1, SP100, SPACA6, SPAG5, SPAG9, SPATS2L, SPC24, SPC25, SPCS2, SPCS3, SPDL1, SPEG, SPIN1, SPINK9, SPINT2, SPOCK1, SPOP, SPP2, SPRTN, SPRYD4, SPRYD7, SPTBN1, SPTLC1, SPTLC3, SQLE, SQSTM1, SRBD1, SREBF2, SREK1IP1, SRGN, SRI, SRM, SRPX2, SRRM1, SRRM2, SRSF5, SRSF6, SSB, SSH1, SSNA1, SSR3, SSRP1, ST6GALNAC2, ST6GALNAC4, ST7L, STAC3, STAP2, STARD4, STAT1, STAT2, STAT3, STAT5B, STC1, STC2, STEAP1, STEAP1B, STIL, STK10, STK3, STK38, STK38L, STMN1, STOM, STOML2, STRN3, STRN4, SULF1, SUSD6, SUV39H2, SVIL, SVIP, SYCP3, SYDE2, SYNC, SYNE1, SYNJ2, SYNPO2, SYNPO2L, SYTL2, TACC1, TACC2, TACC3, TAF10, TAGLN, TAGLN2, TALDO1, TANC1, TANC2, TANGO2, TAPBP, TARS1, TATDN1, TAX1BP1, TBC1D17, TBC1D20, TBC1D32, TBC1D8B, TBCB, TBCD, TBCK, TBL1XR1, TBX3, TCEA1, TCEAL1, TCF4, TCF7L1, TCP11L2, TCTN1, TDP1, TDRKH, TEAD1, TEAD2, TEAD4, TENM3, TERF2IP, TES, TEX30, TFAM, TFDP1, TFDP2, TFPI2, TGFB3, TGFBI, TGFBR1, TGFBR2, THAP12, THBS1, THOC3, THSD4, THY1, TIAL1, TIGAR, TIMELESS, TIMM21, TIMM44, TIMM50, TIMP2, TINF2, TIPE3, TIPIN, TJP1, TK1, TLE4, TLK2, TLNRD1, TM7SF2, TM9SF2, TM9SF3, TMC8, TMCO6, TMED4, TMEM107, TMEM108, TMEM109, TMEM119, TMEM126A, TMEM144, TMEM161A, TMEM178A, TMEM182, TMEM184B, TMEM209, TMEM212, TMEM233, TMEM237, TMEM256, TMEM263, TMEM267, TMEM39B, TMEM45A, TMEM47, TMEM87A, TMEM97, TMF1, TMPO, TMSB15A, TMT1B, TNC, TNFAIP2, TNFAIP6, TNNC1, TNNC2, TNNI1, TNNT1, TNNT2, TNNT3, TNRC18, TNS3, TOB1, TOE1, TOMM34, TOP1, TOP2A, TOPBP1, TOR1A, TOR1AIP2, TP53, TP53BP1, TP53INP1, TP53INP2, TPCN1, TPD52L1, TPGS2, TPM1, TPM2, TPM3, TPP2, TPRKB, TPX2, TRAF5, TRAFD1, TRAIP, TRAK1, TRIB1, TRIB2, TRIB3, TRIM13, TRIM28, TRIM39, TRIM44, TRIP13, TRMT6, TRNAU1AP, TROAP, TRPS1, TRPV1, TSC22D1, TSC22D3, TSEN15, TSLP, TSPAN10, TSPAN3, TSPAN6, TSPAN7, TSPYL1, TSPYL4, TSR1, TSSC4, TSTD1, TTC14, TTC17, TTC28, TTC3, TTC32, TTK, TTL, TTLL1, TTLL5, TTN, TUBA1C, TUBB, TUBB2B, TUBB4A, TUBB4B, TUBD1, TUBG1, TUBGCP3, TUFT1, TUG1, TULP4, TVP23C, TWF1, TXNDC15, TXNDC17, TXNRD1, TXNRD2, TYMS, TYW3, UAP1, UBA1, UBA5, UBAC2, UBE2C, UBE2E2, UBE2H, UBE2I, UBE2K, UBE2L3, UBE2N, UBE2T, UBE2W, UBL7, UBN1, UBQLN1, UBR1, UBR2, UBXN11, UBXN2B, UBXN4, UCHL1, UCHL3, UCHL5, UCK2, UFD1, UFM1, UGCG, UGP2, UHMK1, UHRF2, ULBP1, UMPS, UNC13B, UNC45B, UNC5B, UNG, UPK3BL1, UPRT, UQCC5, UQCR11, URB1, USO1, USP1, USP2, USP22, USP25, USP53, USP9X, UTP4, VASH2, VAT1, VBP1, VCAM1, VCAN, VCF2, VCL, VCPKMT, VDAC1, VDAC3, VDR, VEGFC, VEPH1, VEZT, VGLL2, VGLL3, VGLL4, VIM, VKORC1L1, VMA21, VMP1, VOPP1, VPS13B, VPS41, VRK1, VSIR, VSTM4, VTI1A, VWCE, WARS1, WASF2, WBP1L, WDCP, WDHD1, WDR1, WDR11, WDR13, WDR45, WDR54, WDR5B, WDR76, WFDC3, WIPF3, WIPI1, WLS, WNT2B, WSB1, WTAP, WWC2, WWC3, WWTR1, XAF1, XBP1, XIRP1, XPOT, XRCC2, XRCC4, XTBD1, YARS1, YEATS4, YIF1A, YIF1B, YIPF1, YLPM1, YPEL2, YPEL5, YWHAG, YWHAH, YWHAQ, ZBTB16, ZBTB18, ZBTB20, ZBTB4, ZBTB44, ZC3H11A, ZC3H11D, ZC3H7A, ZCCHC24, ZCCHC7, ZDHHC16, ZDHHC7, ZEB1, ZEB2, ZFAND5, ZFAND6, ZFP91, ZFX, ZGRF1, ZHX2, ZKSCAN1, ZMAT3, ZMYM2, ZMYND8, ZNF106, ZNF185, ZNF221, ZNF260, ZNF273, ZNF286A, ZNF32, ZNF320, ZNF345, ZNF354A, ZNF358, ZNF367, ZNF397, ZNF419, ZNF431, ZNF449, ZNF454, ZNF460, ZNF473, ZNF493, ZNF506, ZNF518B, ZNF519, ZNF528, ZNF529, ZNF556, ZNF593OS, ZNF616, ZNF622, ZNF695, ZNF701, ZNF724, ZNF738, ZNF776, ZNF814, ZNF827, ZNF90, ZNF91, ZNFX1, ZNRD2, ZSCAN29, ZSWIM7, ZWILCH, ZWINT, ZYX
